Source: Rummagene, which extracts columns of genes from supplementary tables. Genes are given as human symbols even where the study used another organism, and not in the table's order.

Genes (42): AUP1, CAMLG, CDK12, CIZ1, DDX52, DHX33, FLNA, FLNC, GAMT, GNAI2, GNB1L, HSPA5, INTS5, KDELR1, NDUFV1, NOP2, OGFR, PARN, PBK, PIGK, PLXNB1, PPHLN1, PRCC, PSMB7, PWP1, RAC3, RANBP10, RNF214, RPA3, SF3B4, SLC38A1, SMPD4, STRN4, TAGLN2, TENT4B, TMEM126A, TPM4, TRIM33, UCK2, USP19, XRCC3, ZC3H4
Column: emm201469a.nxml--Unnamed_1
Caption: with cells expressing only hIDO1 (Table 1); 46 proteins were expressed at lower levels (**Table 2**)  Forty-six proteins detected at lower levels (>1.5-fold) in cells co-expressing human indoleamine 2,3-dioxygenase 1 (hIDO1) and hIDO2 than in cells expressing hIDO1 onlySymbolSF3B4FLNAHMG-17TOPKPRCCRAC3SLC38A1RNF214TPM4GNAI2CAMLGFLNCSFR19PAPD5HMG-14PLXNB1GAMTXRCC3RPA3PPHLN1AUP1TAGLN2UCK2NOP2RANBP10DDX52TMEM126AOGFRGNB1LPIGKZC3H4SE1L1TRIM33DHX33PARNGRP78SMPD4STRN4CDK12PWP1PSMB7KDELR1INTS5NDUFV1CIZ1USP19

Genes (40): AAGAB, ANP32A, ANP32E, ARF1, ARPC3, ATXN10, BAG5, CA2, CLN5, COPS6, COX7C, CSE1L, DCTN2, DIAPH1, DPM1, FKBP3, H2AX, HSPA8, KIF1B, LRRC59, NUTF2, OLA1, PDCD6, PFDN5, PRIM2, PSMD6, PSME3, RPL34, RPLP2, RPRD1A, RPS25, RPS9, RTRAF, SBF1, SF3B5, SLC1A5, SLC25A10, SLC25A17, TUBA1A, ZMYM3
Column: emm201469a.pdf-4-Unnamed_1

Genes (6): GPX4, PSAP, RBM8A, RPS13, TNPO1, VRK1
Column: emm201469a.pdf-6-DPY30

Genes (8): AGK, ARF6, ATP5MK, DEK, GET4, MRPL28, MTPN, PPCDC
Column: emm201469a.pdf-7-Unnamed_1

Genes (40): AUP1, CAMLG, CDK12, DDX52, DHX33, FLNA, FLNC, GAMT, GNAI2, GNB1L, HSPA5, INTS5, KDELR1, NDUFV1, NOP2, OGFR, PARN, PBK, PIGK, PLXNB1, PPHLN1, PRCC, PSMB7, PWP1, RAC3, RANBP10, RNF214, RPA3, SF3B4, SLC38A1, SMPD4, STRN4, TAGLN2, TENT4B, TMEM126A, TPM4, TRIM33, UCK2, XRCC3, ZC3H4
Column: emm201469a.pdf-11-Unnamed_1

Paper: PMC4261913
